Paper: PMC5798606
Source: Rummagene, which extracts columns of genes from supplementary tables. Genes are given as human symbols even where the study used another organism, and not in the table's order.

Column: v1.xml-Table_1-GENE_symbol
Genes (6): MED6 OPHN1 PARD3 SGK1 SPATA3 STAB2
